Source: Rummagene, which extracts columns of genes from supplementary tables. Genes are given as human symbols even where the study used another organism, and not in the table's order.

Genes (429): GAS2L3, IGF1, DHX33, SLC49A4, NALCN, TGFBR3, CADPS, NOTCH1, LIMS1, DNAI7, ARSA, MBD5, GPC4, DGKG, ARL4D, CD59, DERL2, COLEC12, TICRR, ZNF582, KIF13A, USP32, CHI3L1, PSEN2, APBB1IP, ARHGAP24, STK33, NKD2, MTRR, TGFB3, KANK1, GPR137B, CPNE8, MYH10, PTBP2, PLAG1, TCP11L2, ZNHIT3, SUGCT, TET1, SPON1, NHSL1, KDM4B, MORC2, TRPS1, FBLN1, PGPEP1, PTGDS, TNRC6B, CD47, SFRP1, RBAK, CREBL2, DIDO1, VCAM1, RAP1A, CYBRD1, LPAR1, TGFBR2, MPPED2, ZDHHC3, DTNB, B3GNT2, CALCRL, MAP2K5, MID1, ADCY7, DSPP, ZNF106, ALDOC, PRG4, DIAPH2, TENT5C, TUT7, ARFGEF1, FAM204A, LRP1, DEPDC1, MTRF1L, ADGRL2, EDA, PCDH17, UBE2Z, BRD4, TBC1D2B, NRIP1, ADGRE5, PAX1, PTGIS, ATP6V1G2, BMP4, TROAP, FHIT, AHCYL2, RNF19A, KLB, KIF13B, RARB, GULP1, PCK1, CCDC82, ELMO1, TECPR2, GPM6B, RNF216, SCMH1, IL17RD, SHQ1, PSEN1, TGFB2, DEGS2, BIN1, BEND7, PRDM8, ADAM10, ZFP1, LAMB1, CIT, FNDC3A, FMNL2, LSAMP, PALD1, PCDH7, CRABP2, ARHGAP12, HOXC10, MEIS2, KMT2C, BHLHE40, STK38, JAK1, SHROOM4, UBR5, CCNY, CARMIL1, AGO4, TNXB, HERC2, TMEM164, SNCG, BICRAL, ZSCAN12, CHD6, DMD, FHL1, EPG5, PANK2, AHRR, KAT6B, DHX16, DHX8, HAPLN3, FGF10, ASPA, ZNF521, SLC44A3, LRIG1, HIVEP2, FABP5, SPOP, TMEM26, MKNK1, WARS2, ATP2B1, CCDC63, DDHD1, SCARA5, RACGAP1, LRRC8D, FOXF2, USP3, FHL3, TEAD1, MTURN, RAB7A, ZNF318, DLX4, SMOC1, LAMC1, PTPN3, PCBP2, TCHH, RBP5, ITSN1, PJA2, CLN6, PARD3B, RUFY2, SOCS6, LMTK2, EFNA5, CDH18, PROCR, PIEZO2, CBLB, BRI3BP, BMPR1B, MAML2, LAMA2, ATRN, UGT1A6, SGK1, ZNF217, MBNL3, TMEM236, LHX9, PHYH, EGFR, PIGT, TLR4, F2RL2, SLC44A1, ITGA9, TNIK, NALF2, MCOLN3, ARHGEF11, DYSF, HEY2, ZNF169, LTBP1, BGN, ATP8B1, CTSC, VCAN, TRAPPC8, EPB41L2, THOC2, ITPR1, SLMAP, PSME4, NOTCH2, DVL3, EREG, TNC, MITF, STON2, SLC16A2, TBX20, TLL1, EFEMP1, PRCD, HMCN1, ANKRD44, FABP4, COL6A2, KCNJ8, ACSS3, REV3L, CD276, PTGFR, CREB5, DOCK9, SP1, DDO, RRP15, SOWAHC, ELOVL4, MAN1C1, COL6A3, GCC2, RNF217, PHLPP1, RNF111, IGFBP7, RASA1, TMEM47, DISP1, HMOX2, PIGO, INSR, RASSF8, ADGRL3, MLLT10, SULF2, PES1, EBF3, FGFR2, ACSL4, RMI2, AFF1, GIGYF2, LYPLAL1, SMIM3, ZC3H12C, NOC2L, FAM171A1, CDK5RAP2, NRP1, ADAMTS5, PNRC1, ATP11A, ARL4A, APBB2, WHAMM, ARFGEF2, ANGPTL1, SLC3A1, CELF2, IGF2, LPP, CRYBG1, FOXP1, NACA, TNFSF18, TSC1, ATOSA, NAALADL2, SH3D19, MTUS1, ZEB2, CYGB, OSR2, CNOT4, TNKS, MEOX2, PABPC4, TXNDC8, SMAD9, PCDH11X, ACSS1, KLF3, SLIT3, BCAR3, BRCC3, DCN, CDC42BPB, MARCHF3, SYNJ1, YIPF4, CXCL12, AGPS, ABCC9, SNX24, BCL2, PHKA2, EPHB2, PLPP5, FAM120C, MASP1, PIAS2, PIK3R1, CHMP4B, TNFAIP6, GGTA1, SERPINE2, RGS17, SMAD2, SOX9, CEBPD, LHFPL6, SMAD4, EVI5, CD86, ABI1, MYO1D, PCDH9, SVEP1, IDS, TIMP3, SPECC1, ACTC1, TFAP2A, MAB21L2, TBX5, MET, AK8, STK39, TTK, CASK, RYR3, TRIB2, DOK2, ADGRD1, GFPT1, AKT3, TBX15, IGF2BP3, DCBLD2, CCDC39, PIR, ADIG, FIGNL1, SLITRK6, ZFP36L1, UVRAG, HOXC13, CCL19, CD36, SYDE2, RASSF4, SH3YL1, GFAP, TRABD2B, ARL15, SLC16A7, PLCB4, CFH, NRP2, PTPN4, ZEB1, EP400, CLIC2, FBLN5, ABCB10, USP16, RAB3D, NOVA1, TRRAP, PTK2, ANO6, ZFPM2, RHOU, ADD3, ANGPT1, USP24, KIF15, VASH2, GRIP1, SPTBN1, CARD10, ARID1B, UBAP2L, RHOJ, CDC45, PLXDC2, ITGA3, ASPH, ATRNL1
Column: 41598_2023_37260_MOESM1_ESM.xlsx-Table_S4-Unnamed_2
Caption: time point on day 1, day 7, day 14, and day 21 (Supplementary Table **S1**)  Supplementary Tables

Genes (1174): SNX29, NFKB2, TTC1, DMD, SH3BGRL2, ENTPD7, TBC1D2B, CEP85L, MBOAT1, MTHFD2, RSPO1, ZCCHC3, SMURF2, TRANK1, SCAMP5, PTPRG, MED28, CAMKK2, AGT, BCAS3, CNTRL, SYF2, LAP3, PNPLA8, ERF, HUNK, SBSN, GLB1, MORN4, GNAZ, MAP10, LAS1L, FOXN2, APOF, GNE, ACAP2, SLC22A17, CDCA7, BABAM2, APBB2, HEBP1, PTGES, GNAI3, EGFR, DPYD, N4BP2, TMEM260, NEDD9, STARD13, CRYBG3, CDC5L, UBE2D4, SLIT3, EXOSC7, ERRFI1, NDFIP1, SPON2, INTU, GALNT15, CHAC1, FAM221B, TBC1D8, CASK, LDAF1, CNRIP1, ACSL3, CTDSPL, HEATR5A, HSD11B1, PCOLCE2, RRBP1, PYROXD2, ANG, WBP1L, SESTD1, RGS22, CORO6, CINP, RAB3D, PCDH17, DAD1, SLC25A44, MMS19, AIFM2, ESYT3, TGFBR3, LAMA2, TLL1, NKAIN1, ADIPOQ, ITGA1, DIP2A, SFXN5, PDAP1, ABCG2, SNX9, RETREG1, FMNL2, SPHK2, TNKS2, ARL14EP, FBXL20, RYR3, GGTA1, ADIRF, MT-ND5, CDKN1A, RMP64, CHAD, MTMR10, FAM168B, PLIN2, ATXN7L3B, WARS2, CDC20, CFLAR, ZNF570, NUMBL, ANKRD46, TEAD1, PIK3R1, C1QTNF6, CPS1, CALCRL, CARMIL1, ATAD2B, SLC5A7, VIT, TST, PTP4A3, ITPKC, CPE, LIN7A, MAP1A, RILPL1, ADORA2B, PCCB, SPATA17, EXO1, GRN, PLPP5, IKZF3, BMP4, AMPH, P4HA3, ID2, IFNAR1, CDK19, CDCA3, SLC6A15, SLC25A30, IGF1R, OLFML2B, KITLG, ALKBH6, SEMA3F, ITPRID2, DDIT4, EEF1B2, APMAP, NTPCR, ZNF507, RAB4A, SEC13, NPEPPS, GPR107, GART, COPG1, PHACTR1, JAK1, SCAPER, RETSAT, PIGS, LHX9, CCDC191, CLSPN, HIVEP1, FKBP14, PAX1, CDKN2A, C7, CDS2, POMGNT1, ANKRD10, MXD4, RHOT1, DDHD2, SMAD2, INSR, SLC2A10, MRPS6, RNF19A, MGMT, TLE5, SLC39A9, LTBP1, RNF103, USPL1, PITRM1, DNAAF10, CLN6, IRS2, NBEAL1, EPB41L1, KCTD3, RAPGEF2, LAMTOR4, TMEM135, PHLPP1, DZIP1L, RABL3, LRRN4CL, RNF130, OPRK1, EPB41, CAD, NRIP1, LMBRD1, B4GALT5, RECK, SEMA3D, POLR2C, CDCA2, FBXO11, NPAS2, PRKG1, NTAN1, BCL2L1, HMOX1, ATP2B4, ZBTB6, LAMA4, HUS1, GEMIN5, TMEM225B, NRARP, FGD5, MEF2D, EXO5, ZCCHC14, MATCAP2, CUL1, TRRAP, SPDYA, CSGALNACT2, SYDE2, PPIF, XRN1, CRYBG1, TBX15, COPS8, SMC4, NUP85, CAVIN2, LRRFIP2, BCLAF1, BIN3, MND1, PDGFRA, SLC25A28, SLC19A2, PLEKHA5, AP3S2, ARG2, SLC25A27, HELZ, FAM78B, WDR17, RTKN2, CDV3, PLBD2, ELF2, PLSCR4, TP53INP1, CDK15, SUCO, PRMT7, MGME1, GLUD1, PDGFC, RNF149, NT5DC1, TMEM231, SLC30A4, IGFBP2, PM20D1, TMEM170B, METTL1, RORA, RNF217, PAN3, PPT1, MRS2, NNAT, F11R, RNF38, LDLRAD4, MKI67, PIGK, FCHO2, PPP4R4, LSM6, TPCN1, DPYSL3, CDK11B, CREG1, DPYSL2, PNRC1, PGM2L1, BCAR3, BNIP3, ADGRL2, ATF5, PLCXD3, MAP3K5, MLEC, PLEKHH2, LRMDA, LMX1B, CST3, CEP112, BRCA1, PTPN14, BTG2, ATP10D, RASSF4, KIT, CC2D2A, AKR1E2, ARHGAP18, FNTA, INPP5F, MBOAT2, MIPEP, CYBRD1, EBF3, DDX10, RHNO1, HIPK3, ZFP69B, TAX1BP1, CYP39A1, CHST15, PNRC2, CEP295, CD302, LRCH1, SSBP3, RNF214, LAMP2, RIOK3, LSAMP, STON1, PITPNC1, ID3, NDE1, NAP1L5, ACSF2, SYNGR1, SYBU, GOSR1, CMYA5, CCL14, ESD, SHCBP1, SCMH1, SNX16, FOXK2, CRBN, EXOSC1, ABI1, MT-ND3, NCOA1, MIA3, JMJD1C, IGF1, SEC62, WFS1, ZNF7, PTPN3, SLFN11, ZDHHC24, MED14, KLHL2, FYCO1, EHHADH, ELF1, FANCI, NEK7, CDC50B, TMEM87A, UVRAG, EEIG2, RFTN1, MASP1, KCNMB4, ISCA1, MAML3, TENT5A, FOXJ2, SPTBN1, SPPL2A, ZFYVE9, GRIN3A, OGFRL1, OAS1, SAP18, NANP, PARD3B, RIN2, ERC1, RESF1, DIO3, MOB1A, PDE1C, CCDC141, REEP3, MAST2, INIP, FBXO32, UNC5B, MAF, C1GALT1C1, NHLRC2, KIRREL3, IFT172, PKIG, N4BP1, FAM180A, TENM3, SMIM13, IKZF2, IL33, PLK4, BGN, PSMG3, NRP2, DYRK1A, ANO10, MRRF, AP5M1, PTGIS, ACAD11, ADCY7, CREB1, PSAP, TMEM59, APBB1IP, IL13RA1, SGMS1, GAS6, TGFBR1, RB1CC1, PI4KA, SON, G3BP2, EMC1, GREM1, FOXP1, AXL, HLTF, CRYL1, APPL1, ACSS2, BIN1, TBX5, GPR137B, ACTR1A, TMEM69, HSD17B4, PALLD, FH, GALNT7, SH2B3, ZNF436, STEAP3, NIT1, BBS4, SUPT20H, CATSPERT, SPRY2, EOGT, TMEM200A, ZNF385D, SP1, CPAP, LUM, CCN4, CEP128, PPP1R3B, GNL3, TMEM119, HFM1, ALDOC, AKR1A1, TADA2A, MMADHC, RIF1, SLC2A12, KIN, SMARCD1, COLEC12, DDX60, NBR1, ATOSB, DIXDC1, VKORC1L1, COPG2, GGT7, DYRK2, WDR11, AP1B1, PWWP2A, NT5DC2, SPRY4, TCF4, ZNF532, RND3, PRPSAP2, LRRC4, TGOLN2, ATRN, NECTIN3, SELENOF, FUCA2, EXOC1, PAX2, GSTM3, TMEM247, FDX1, AGTR1, HTRA1, ZMYM3, ALDH3A2, ITM2B, NR1D2, ALG2, ERH, PLEKHA2, YTHDC1, GOT2, EGR1, NAV3, MYH10, EHD4, DPP7, CDC45, AMOTL1, BMPR1A, CNTN3, TMEM131L, MYOF, HHAT, CLIC2, ABL2, SERINC3, NUDT5, GNB5, PON2, ZBTB33, SPOPL, GAB1, ADAMTSL3, POGZ, NUDT7, ANGPTL5, VPS54, IPMK, ADD2, DDI2, PDE3A, ACP4, SOX8, STAG2, ECI2, LDB2, PDCD4, HYCC1, APAF1, MARF1, DAZAP2, DCTN2, RASGEF1B, PPP1R3C, LRRC49, WIF1, DAB2, VHL, ALDH1A1, GGCX, FLRT3, TPK1, PTX3, STK39, TCP11L2, GPC6, USP25, PPM1B, PTK7, DIAPH3, PLAU, PSEN1, RABGAP1L, CELF2, TMEM9B, FAM149B1, ANO6, DUSP12, PCMT1, LYPLAL1, STK40, FBXW7, DOCK11, COL11A2, MEGF10, KIAA1143, SLC8A3, BICRAL, CCL11, NOXRED1, PPP1R11, DCLK1, CLK1, SLC36A1, GRSF1, LGALS8, MITF, PCDH9, ATP11A, TBX18, ATF2, CNOT8, ESM1, ADAMTS17, GNA14, MOG, MTFR2, DEGS1, SPARCL1, LONRF1, PCMTD1, NTN4, GSN, SMYD2, UGP2, MRM2, ABCC1, TEAD3, GGACT, SNW1, DCAF7, RPH3AL, IGFBP4, TNS1, MLLT3, ARHGEF10L, ACER2, SMAD4, SMARCE1, DCP1A, DCUN1D1, AUH, ABCB1, WARS1, ARHGAP12, GPATCH4, NKD1, ST3GAL2, CDIP1, CAPZB, EBF1, MELK, EIF2AK3, TGFBR2, TMEM245, DUSP16, TMEM43, NAA20, SLC52A2, RGCC, WDR48, APOD, SENP2, FGD6, TUT7, AGPAT4, PHACTR2, SDC4, CFH, IGBP1, NAALADL2, PIAS2, ACSS3, SLC20A1, TNC, UBE2G1, PRCP, COL8A1, CXCL12, BTBD9, PSMC4, DLX2, CUL3, YBX3, RGS7, GPATCH1, QTMAN, PDE4D, TEP1, SH3D19, SYNPO2, WDHD1, MRPS9, PPM1A, PLD1, TMEM255A, TGFB1, FARP1, LIPG, COMMD5, ZEB2, PROCR, SULF2, KAT8, PTGER4, SCUBE2, SNX25, NDEL1, TCP1, CNOT2, TIAM2, CTSH, INTS14, TNFAIP2, HNRNPU, PSEN2, S100A2, PSMB8, MOXD1, NEDD1, ATMIN, NDNF, BIRC3, RNF187, LRP11, PLEKHM1, COL24A1, TYROBP, BEND7, SOCS4, OSR1, ENAH, TTC9, SGCA, ACP5, ZNF451, NIBAN1, CSNK1G1, WWTR1, TMTC4, ALMS1, PLS3, RAD21, MRPL22, TRO, POLR2M, ALPK1, S100A6, LRBA, CCDC82, NFIB, MKLN1, CYP20A1, GPC1, UBXN2B, RASA2, MKNK1, GATA6, DENND2B, PEX2, SLC35F6, GNAI1, ZNF740, CPNE8, NFXL1, ABCB8, BSCL2, DDHD1, BASP1, VEGFC, SNX33, VCAN, NPR2, ARHGAP19, TIMMDC1, LSG1, FAM168A, RNF144B, ARL4D, GP9, TPP2, FLNB, CD58, SCARA5, SLC2A1, THBD, SNRPB, PANK3, ADGB, COG3, HACD1, TOMM34, DGKB, ATXN7L3, MIS12, NFKBIZ, CDKL5, FHL1, GADD45G, BSG, KALRN, CD99, GRID1, RNF125, LPAR6, CTNNA2, ST3GAL6, SMPDL3A, KMT2E, SEPTIN6, CPM, MTBP, PPARD, PP2D1, SLC18B1, SOX12, PPT2, PLPP3, SRPX2, KANK1, MAPRE2, SOX5, TMEM243, ANXA11, PAOX, HSD17B8, RBM17, CEP70, AKAP6, ARRDC4, KCTD9, PLCB4, HVCN1, DYSF, COL5A2, ZZZ3, LRCH3, PHYH, HSD17B13, GLO1, CALCOCO1, TSPAN15, WDPCP, TACC1, MMP2, SCARA3, TMCC1, SH3GLB1, GNA13, FYN, ZDHHC20, DEXI, ADAM12, MANEA, TMX1, GANAB, AKT3, CPED1, TNXB, PPP2R3C, ZBTB24, DKK2, PPIE, CLEC14A, ARSL, MACF1, RASSF2, CACHD1, FKBP9, SPP1, SNCA, SNAI2, TNFRSF17, CCDC90B, RPL23A, GPR176, CD44, SLC25A24, JAK2, PLK1, JCAD, HMCN1, RNASE4, RAI14, TSTD3P, VCAM1, TP53, SPAG16, KLHDC2, ZNF22, EPHX1, ATP1A1, MAPK10, KYAT3, TRERF1, PJA2, EYA2, LRRC8D, ISM1, WTAP, POLR3C, NEURL4, EFTUD2, MCMBP, CNIH4, ZFAND5, NUP43, SELENOP, SPOP, TIMP3, TOPORS, ZBTB43, USP24, PIK3CA, MTMR14, CTSC, BUB1, DOK5, PRDM2, GLIPR1, PARVB, THPO, APEH, RSPO3, CPXM1, SP3, ZNF217, ATRNL1, RHBDL2, NUP50, BMPR1B, TARBP1, LACC1, BTD, PYCR3, ABHD14A, LNPK, CLIC4, CD163, CDH18, THBS2, ROR2, ITPR1, CSTF3, NCAPD2, ENSA, GABARAPL1, PTK2, NCK1, PRXL2A, NDN, C1GALT1, TTLL7, PIR, BNIP2, CTNNAL1, ZBTB1, MT-ND2, GLTP, CALCOCO2, SYT13, HOPX, AKAP10, SLITRK6, BCL2L11, COL15A1, ELL2, IFT46, DNAJC1, HNRNPDL, ZDHHC17, SFRP1, RBL2, MPZL1, ACADL, USB1, RNF145, VAX2, PDPN, MBIP, PID1, DLC1, TLE2, NPR3, RAP1A, NRP1, SRRM1, PIM1, PECAM1, TFAP2A, IMPA1, PRR12, GHR, NXN, ADAM10, FASN, HBP1, IRX5, GBA1, SOCS7, AP5S1, RGS16, SIX3, RPL31, TGFB3, COPS2, DLX3, DENND6A, OS9, SCOC, SGCD, SLC17A9, UST, CLASP1, RAD52, KNL1, DEPDC1, PTPN12, OSBPL3, PRKCH, NXT2, MGST2, UGT1A6, FAM8A1, OAS2, SCRN1, STRADA, DDIT4L, TAOK2, FOXN3, NMNAT1, UBP1, HGSNAT, ADGRG6, MT-CO1, PIEZO2, TRAF7, KIAA0040, MTHFD1, NMT2, DUSP1, CREBRF, RNFT2, AVEN, HNMT, CCDC169, MLF2, CAMK1D, NOX4, MDH2, PPAT, ESYT2, MAB21L1, KDM6A, DCLK2, SLC1A4, TLCD3A, APLP2, GGA1, ARHGEF6, SLC19A1, PRKCA, SRGN, BACE2, LAMB1, EFCAB11, SIRT1, PHKB, IRF2, DYNLT1, TRMT6, PHETA2, ATAD1, ADD3, NOVA1, TOX2, DBT, ADIG, WDR25, NBL1, SLC16A10, AFDN, UGCG, IRAK3, LTBP2, RIC8B, EDNRA, SP140, CSTB, ATL2, SECISBP2, PTPRF, TOP2A, PCP4L1, ARL15, ANXA5, CBLB, CCNT1, RBP4, SRSF5, ZYG11B, ZBTB35, MTURN, NALF1, TXNDC12, OPTN, CALM1, POSTN, NAA16, TMEM38A, ARV1, SLC29A3, GABRP, SPRY1, PDK4, AKAP12, OLFM1, CERS6, MARCHF3, ABCC3, CIP2A, TIMP2, PPP1R18, HNRNPUL2, HAPLN3, SLC36A4, DGKE, FZD4, SOD2, DRAM1, ZNF281, SORT1, EIF4H, THRB, EIF1B, DDIAS, LNX1, IGFBP5, CHIC2, MTAP, TTK, PRELP, SLC16A9, KDM7A, MAN2A2, CLNS1A, UGGT1, CTSV, ITSN1, GID8, TNFAIP6, FGF13, RASGRP1, ZDHHC2
Column: 41598_2023_37260_MOESM1_ESM.xlsx-Table_S6-Unnamed_2
Caption: time point on day 1, day 7, day 14, and day 21 (Supplementary Table **S1**)  Supplementary Tables

Paper: PMC10284927
